Paper: PMC3794773
Gene lists read by software from the paper's tables and supplementary files (Rummagene). Names were converted to human gene symbols, whatever the organism studied; row order is not kept.

Column: ijms-14-18124.pdf-0-Human
Genes (15): TNFAIP3, SOCS1, OTUD5, TANK, INPP5D, DOK1, DOK2, GAPDH, CYLD, ACAP1, NLRX1, CD180, SIGIRR, ERBIN, SOCS3
